Gene lists read by software from the paper's tables and supplementary files (Rummagene). Names were converted to human gene symbols, whatever the organism studied; row order is not kept.

Genes (485): PIGR, ALAS1, SLC26A4, TNRC6B, DSG2, MINDY1, ZBTB7A, APOE, EIF2AK1, CD81, RPL34, NR2F2, UBC, RB1CC1, VEZF1, TMTC1, JMJD1C, FAM3C, CLCN3, SEL1L, CISH, UMOD, PAK2, HSPA8, UHMK1, EPCAM, MARCKS, SLC12A1, TMF1, AMFR, GLUD1, CALM1, PPP1R12A, GIGYF2, UBB, MINDY2, LMNA, PPP1CB, FXYD4, CD59, BPTF, HLA-DRB1, OGA, MAGI3, EZR, GNA11, TRIP11, SPARCL1, ABCB1, TTC19, ZNF704, NDUFA2, CAST, KRT7, MT2A, ARFGEF1, ZNF638, H4C3, ATP12A, SLIRP, TPM4, CYB5A, APLP2, YWHAQ, VPS35, BAZ2B, RBM3, MUC1, MT1G, LDHB, PRPF40A, PSMD1, DECR1, SCIN, RETREG1, DNAJB4, HSPA1A, RALGAPA1, EPB41L1, UBL3, RSF1, CANX, PRKCD, ATP5ME, MT1X, DNAJC3, HES1, HECTD1, RPL36AL, WFDC2, IGFBP5, RCAN2, UQCRQ, PCBP2, COX7A2, SLC4A9, RGS5, ATP5F1D, COX7B, IL6ST, RCAN3, DUSP1, UQCR10, CXCL2, KIT, WNK1, XRCC5, INTS6, EPRS1, SPEN, NRDC, AKAP9, FOXO1, TNFSF10, TMEM123, TRIM8, PPP1R12B, ZMAT1, LIMS1, NFAT5, YWHAZ, NPEPPS, UGT8, TMEM87A, CLTC, ARID1B, CYCS, COXFA4, PTBP3, CCNL1, ARL6IP5, OPTN, CALM2, FOXI2, GALNT7, HSPH1, TCERG1, SOX4, ILF3, CHCHD10, RPL21, GOLGA4, JADE1, ATP5MC3, SCFD1, FGL2, RPS14, PRRC2C, PUM2, PCYOX1, ARHGAP18, MRPL33, SLC38A1, NUDT4, CD74, IQGAP2, B2M, PPP2R5A, KLHL9, GOLGB1, SUCLG1, ZBTB20, NDUFA11, HLA-B, EEF1E1, RHCG, IER2, LPP, ANXA5, GNB1, SERINC1, NFKBIA, SCRN1, BSG, COX17, PKM, COX5A, GOLM1, DSP, PYURF, ARL4D, PRRC2B, COX8A, HLA-DRA, SCGB2A1, YY1, ATF3, BAG3, SNRPG, KIF13B, RBM25, POLR2L, ACAT1, IRF1, CHD4, HSPA6, TSTD1, WSB1, CXCL3, UBXN4, FAM120A, ITSN2, ABLIM1, MIF, MTR, RPL38, CEP78, G0S2, PPP3CA, PLAAT3, HEXIM1, EEF1A1, MAGI1, NOP53, PSMA7, BBX, PLEKHA1, DMRT2, SPTBN1, GLUL, TPR, CTSD, KCNJ1, ACTR2, ZYG11B, ATP6V1G3, PXK, GPBP1, PTGR1, ERO1B, WDR83OS, TBC1D4, ATP6V1F, HMX2, BRD10, PTAR1, AHCYL1, ST3GAL1, SLC3A1, BEX3, ITIH5, RNF213, HIPK2, PSAP, OXCT1, ATAD3C, CLCNKB, EEF2, PAFAH1B2, COX6B1, RANBP2, CEP350, LAMP1, MYO9A, MSI2, PRSS22, MAN1A2, SH2D4A, ATP6V1A, MTDH, ZBTB44, PCNX4, NDUFS1, PPP2R1A, TPM1, ATP5PO, UQCRH, ADGRF5, GADD45B, EP300, SLC8A1, TBC1D1, HSPE1, NUMA1, COPA, ABCA5, NDUFA1, PLAAT4, AFTPH, KIF21A, LSM3, ADD3, HSD11B2, YTHDF2, BRD3, AHNAK, CALB1, TXNIP, CAMK2N1, SYNE2, PRKCSH, ARF4, ABCD3, MAFB, N4BP2L2, DDX17, PDE1C, RNF152, ADM, HSD17B12, HMGCS2, NEMF, DYNLL1, S100A2, COX7C, SPAG9, PPP1R9A, ANXA11, C12orf57, HEPACAM2, ANKRD12, FOXI1, DEK, ERBB3, CLIP1, CLNK, BOD1L1, ZNF37A, SMC3, AQP2, UACA, HNRNPU, RPS29, GLTP, CDC42SE2, RAB10, ARHGAP5, ANKRD22, PHACTR2, ATP5MG, ITPRIPL2, PCM1, RASL11A, MYO6, MMP7, HSPA9, USP9X, PHLDB2, SCAF11, CAPZA1, YLPM1, NDUFB1, NDUFB2, ERP27, CLMN, NCOA7, TSPAN1, HLA-E, STC1, RPS16, TCP1, KPNB1, IFIT2, NCOR1, GRN, GNAQ, UBL5, TMA7, HUWE1, PRKAA2, DLG1, SMIM26, BKGD, RAP2B, MT-ND3, VCP, ATP5MC1, COX5B, CHCHD2, FOXP1, CSDE1, GDF15, REST, NUDT3, PLCG2, DST, HLA-C, TRIM56, PVALB, NFIC, ZFAND2A, DEFB1, LRRC75A, NDUFB3, FBXO21, PPP2R5E, MTUS1, TFCP2L1, ZFYVE16, CA12, BAZ1B, NFE2L2, SMARCC1, GADD45G, MAP4, LITAF, KMT2A, OGDH, GPX3, ACTN4, SECISBP2L, NDUFS5, SOX9, ANXA4, PDLIM5, ARID4A, TMEM213, ATP5MK, RBM47, BAZ2A, KLK1, TOP2B, EIF1B, STAT3, MAN2A1, DDR1, CTSB, ATRX, KLF6, NONO, TMEM52B, LRP10, ZNF503, NEDD4L, RPS27, AOC1, LAMB1, MR1, FAM3B, SLC43A2, CTNNA1, COPB1, TTC3, NR0B2, TBC1D14, ATP5IF1, RNF11, ATP6V0D2, RPS27A, UQCR11, SPTLC2, TWF1, ACTR3, HADHB, CDC42BPA, COPS9, CELF2, MT-ND4L, DAAM1, WDR82, NIPBL, GSTM3, GOLGA2, ASH1L, DEPP1, MYO10, ZMPSTE24, TCEAL9, ATP5PF, COX20, GCC2, SPATA13, COX7A1, NDUFA3, ITPR2, CEBPD, DDIT3, TMEM51, GPI, GNAS, PABPC1, IL18, EPS8, KDM5A, ESRRA, PLEKHA5, ITGA6, MGST3, CDKN1C, CCNI, SPINK1, SMARCA1, NDUFA6, ACADVL, CHL1
Column: Table_6.xlsx-IC-gene_id

Genes (1918): PIP4P2, CACYBP, DNAJC2, TLK2, ZCCHC9, XIAP, STT3B, ANAPC5, CHMP4B, CISD3, RASGEF1B, IMMP1L, AFG3L2, IGSF6, FLOT1, ZNF267, OSGEP, CCR5, SNX9, SUSD6, NAA10, ANXA2, CD59, ADAM17, COPS9, SHPRH, G3BP2, ZFP91, GNAQ, ERP44, FGFR1OP2, UBE2R2, TRIM22, LMO4, CSTB, ESRRA, AFDN, ACSL3, DNAJB12, KIF5B, KDM6B, SLC27A1, WAPL, NAMPT, SPI1, ASB8, UTP3, CALM3, CDK8, SIRT2, MEF2A, SNX17, AHNAK, PLP2, PTMA, ARHGDIA, TOR1AIP1, ZNF217, EIF1B, CLINT1, SUCLG1, PYURF, HPCAL1, SCAF11, DELE1, AURKAIP1, COX7A2, TERF1, USO1, CCND1, BEX4, COPB1, C9orf78, CALR, POLR2K, FBXO34, TNFSF12, BID, SLIRP, VMA21, NDUFB2, NDUFS1, CNTRL, JPT1, ACAA1, GIMAP4, DRC10, SNRPD3, FBXO11, MT1G, B3GNT2, ARFGEF2, KMT2C, ATP5MC1, BRI3, RNF141, RBBP4, PRKDC, TIMM13, RGS10, CCDC32, RP9, H1-4, ANKRD36, AKR1B1, PURA, EGR2, PLPBP, LSM14B, RPS15, MIMS1, ABRACL, GUSB, NBN, MOCS2, TRIP12, AIF1, CAV1, CHD9, HGF, DPH7, SPECC1, NDUFB10, USP15, MT1H, NASP, KRT8, NFKBIB, KCNMB4, MMP7, TMEM43, SLC11A2, DUSP2, CCRL2, TUT7, MRPS2, PCNX2, EIF3J, RBM3, SCD, REST, BABAM2, ADGRE5, SLC27A4, ZC3H7A, DNAJB1, CCDC82, TIMCC, PCBP1, GLUD1, ANKIB1, CUTA, RPL10A, RPS14, SRSF11, RPL13, COQ7, GGNBP2, TCERG1, SUPT4H1, PSMA7, SMIM26, OAT, EXD3, PTPN12, PSMB6, MCMBP, UBE2S, CHD1, CENPC, ARL8A, DDX39A, IFNGR1, SNAPIN, GHITM, RPS24, SEC14L1, FBXO9, HNRNPD, MYCBP2, MT1F, G3BP1, ILF2, MYL12B, MRPL34, GCC2, CEP95, LNPK, AVPI1, ALAS1, DCAF6, TMEM127, HGD, IMP4, RAP1GDS1, HOXB7, CDC42, PAFAH1B2, ADH5, ASAH1, GPAT3, ABCG1, ASXL1, ACOT13, LSM7, GOLIM4, ELK3, ATP6V0D1, SLC7A7, IGF1, CHCHD1, HCLS1, NDUFA13, TUBA1C, DOCK4, NUDT16, RAP2B, SLC16A10, CAMK2N1, APOE, CPNE8, EMD, IQGAP1, NUDT3, FN1, TPP2, MEAF6, RPL7A, ZNF24, CAMK2D, ATPAF1, MYL12A, SRGAP3, COLEC12, CIRBP, CCDC6, POLR2G, CETN2, ARPC4, PPID, NPIPA1, SGK3, HACD4, NCOA7, EPB41L2, ATP1A1, POM121, TRMT10C, DDIT3, ITGAV, HEBP1, ZBED5, CD44, NLN, RPL21, HLA-DMA, C3, NCOR2, FAM120A, CTR9, GARRE1, RSRC2, TIMP2, PHKB, GRN, FKBP2, PNRC1, SLC16A7, TMEM9B, BCCIP, ATF4, KCNJ5, SUPT16H, NT5C3A, H2BC21, HCAR2, TM2D2, SMG1, ETS2, RPL37, PDE8A, CDKN1C, TOR1AIP2, IL1R2, RPS9, TRMU, NUP58, CXCL1, ARPP19, MAGED2, KCTD20, CHI3L1, UBE2D1, EIF4H, REX1BD, LARP4, SMC5, SEC23B, ASF1A, DPM1, ERAP2, SRA1, PIBF1, CD46, PLEKHA2, LARP1, MT-ND2, SRGN, NAGK, LAGE3, THOC6, TP53I3, CLCC1, CYTH4, ZFP36L2, RPN1, ECI2, RPL19, RSF1, PSME2, FILIP1L, CLPTM1, TXN2, RPS21, ITPK1, SPARC, LGALS3, RPS6, CEBPD, TRIR, VSIG4, LAMP1, SLU7, DPYD, ZFHX3, PARP9, ARHGAP10, C5AR1, H2AZ1, SEC61G, TLN2, PDCD10, NFKB1, C1QC, MYLK, PRDX1, EHBP1, VTI1A, CPVL, TOMM7, GADD45G, RBM5, ZC2HC1A, GLTP, CAP1, ELOVL1, POLR3K, ABCC3, TMEM245, FAM53C, TXNDC12, GPR183, RALA, CD83, HDAC9, RPS12, INTS12, PLRG1, PBRM1, CRBN, TRIM33, ATP5MC3, ACER3, HPGDS, ANAPC16, PRXL2C, PSAP, P2RX4, ZNRD2, METTL5, HSDL2, RNF181, ASCC2, MIA3, KHDRBS1, COX6A1, GABARAPL1, KIF16B, MRPS33, FOLR3, BCL10, CLN8, COX6B1, TRIP11, ADM, COXFA4L3, HCST, STARD7, CRIP2, FAM13A, PBX1, DEDD, FBXL3, RILPL2, ARHGAP30, DDX18, DNAJC8, SNX2, BUB3, PAXBP1, PSMA2, RIMOC1, PLBD1, PGRMC1, PEBP1, LIPA, C9orf85, RAB8B, MFHAS1, SYNE1, TRIM56, CLDN7, PEF1, CXCL8, DDX49, GSTM3, OSBPL8, KIF3A, CCDC90B, SLC35B1, ATP5PD, LILRB4, ITCH, SDHB, GABARAPL2, FUBP1, MAFB, ANTKMT, USP33, SERTAD1, BBS2, MT2A, LSM6, LRP1, SERBP1, TAX1BP3, LGALS2, RIF1, SUB1, IFIT3, RGCC, MYL11, PPIB, RIPK2, HMGA1, WIPF2, HSD17B11, HAX1, NOAZFP, KRIT1, RBBP7, PSEN1, APPBP2, VPS29, PPIG, RAB3GAP2, PA2G4, NIBAN1, PLXDC2, SNAP29, SURF2, FCER1A, TMEM18, ZYX, TPST1, STRAP, B4GALT1, PECAM1, CUL5, NCF2, LYPLA1, SF3A1, POLR1F, MTF2, RDH11, POLE4, DPY30, NR4A3, RHOBTB3, EEF1D, AP2S1, NBDY, SCML1, SELENBP1, CTBS, PUS7L, HNRNPAB, EPB41, PIK3AP1, RGS1, DNPH1, APP, BHLHE41, RPL28, PGAM1, CPT2, UTRN, TBC1D15, CBX3, RBM17, GOPC, CCL5, GCLC, GLUL, EIF3H, SHTN1, RBM22, KLF7, HNRNPH2, MTRF1L, DNAJB9, NDUFB1, FAM32A, RPS6KA2, RPL6, SNW1, MAP3K3, ANKRD12, SLC40A1, TMBIM4, PDS5B, CD1B, AP3D1, CCDC174, HSD17B12, RPL18A, PPP1R15A, HLA-A, RBBP6, SIRPA, MRFAP1, TMEM258, HIF1A, FRYL, FGL2, CERT1, CTSH, CTSO, ANXA4, POLR2I, SLC10A7, PPP2R5C, GOT1, DIPK2A, ZFAND2A, NPM1, CCDC112, TSPYL1, GRK3, TMEM167A, UQCRC2, MARK3, BCL7B, RAD17, MRAS, MBD4, ALDH2, HCFC1R1, MLEC, FBXL5, DDX52, CCNI, CD68, SWI5, USF3, GLB1, RPN2, DESI2, BSG, GPANK1, ARID5B, UTP11, MSR1, ZNF518A, CFL1, PPCDC, PSMD7, NFIL3, ACTR1B, ADRM1, KIAA0930, CXXC5, PTGIR, TGS1, CEBPB, PITPNB, AKAP17A, FRG1, HNRNPA3, HSPA1B, ATF6, NCOA1, TBC1D1, PON2, HM13, RPS23, XRCC5, LSG1, PPWD1, FXR1, FAM89B, CYSTM1, ING1, SELENOS, PARD6B, ECI1, VEGFB, PPT1, ZNF331, GLRX5, GOLM2, C1orf162, CADM1, WASL, CCDC186, ENY2, RUNX1, ILF3, HLA-DQB1, AIP, ALG3, KDSR, SEC11A, RWDD1, ATP1B3, CAPG, RABL6, CASP8AP2, LSM14A, PPIL4, SSR2, ARMCX3, TCF12, PLAAT4, SPCS1, VMP1, NCK1, FIP1L1, JPT2, RNF168, SLC25A6, SLC2A3, ARL6IP5, ATP5MG, SRP72, PITPNA, LPXN, ARL8B, TMEM123, CIRSR, FIS1, GAPT, RNASEH2B, POLK, RSL1D1, CSE1L, SLC25A29, SYNE2, NFKBIE, IL6R, BTG3, IFIT2, RPS19, DNMT1, TUBB, CYCS, KMT2E, OLR1, HSPA1A, CD9, MIER1, FLT1, RAB4A, FAM229B, SMARCB1, HLA-DQB2, SECISBP2, ATF7IP, RBMX, TNFSF13B, SUMO1, RPS25, SAMHD1, IKBIP, NDRG1, AKAP13, PARP1, ZNF106, NR4A2, EIF4A2, ARPC5L, CRYAB, PLEKHO2, RPL36, PHACTR1, CD86, RPL32, PLA2G7, HUS1, PAK1IP1, TSC22D1, HELZ, FOSB, KLF10, KHDRBS3, NARS1, APLP2, GYPC, ABI1, EIF3G, ATG12, RNASE6, NOP53, DRAP1, NUP133, SERPING1, PHF20, LDHB, ZNF703, STK4, SLC39A6, EFCAB14, ALCAM, PPP2R2A, UBXN4, NDUFB9, GNB4, SLC1A5, MIGA1, PLEKHA3, ANKRD10, PRDX5, TOGARAM1, DNAJC19, NFKBIZ, HVCN1, EP300, TGFBR1, PARK7, ANAPC11, SF1, SUMO2, PURB, RPL22, RAD23A, FCGR1A, ZNF844, GSPT1, RBX1, PAPOLA, PTP4A1, NDUFV3, MACF1, TCF4, SUZ12, PCMT1, MED13, RPS3, GAA, PPIA, ZKSCAN1, ANKMY2, ITGB2, ADI1, CTNND1, THOC7, RWDD4, FGR, TSPAN3, N4BP2L2, NUPR1, MRPL18, SERF2, LAMP2, UPF3A, RAN, PTMS, ITSN2, GNAI2, CYB561, MEF2D, AGPAT2, APMAP, MTMR12, ARRDC3, YWHAQ, CTBP2, UBE2K, BAG1, METTL9, LMBRD1, MAP3K2, ZBTB1, ATP5PB, TP53I11, TNKS2, CDC42SE2, IPO5, HMGN1, CD72, CHD4, EBNA1BP2, TIPRL, SMARCA5, RNH1, NFIC, ALDH1A1, WDFY4, GCHFR, PGGT1B, PPIP5K2, CH25H, PPP2R3C, RCOR1, MAP1LC3B, XRCC4, GNS, MAPRE2, RPL34, U2SURP, MT1X, DOCK10, MGAT4A, TCEAL8, OST4, CYP51A1, IL10RA, TRA2A, KIAA1958, IER5, HMGCL, DAZAP2, TMEM70, PNISR, HSPH1, TBXAS1, PAPSS2, WBP11, RTCA, CNPPD1, TMSB4X, DDX27, HIGD1A, HLA-DQA1, WDR33, GPATCH11, DUSP6, GNG11, LGALS1, LONP2, UCHL1, ADISSP, N4BP2, GLA, ZNF770, BLOC1S6, PRRC2C, EMB, MAT2A, TFRC, ZBTB38, NBR1, DOCK2, MBP, NEU1, TLR4, HSP90B1, F13A1, SLAIN2, PTH1R, METAP2, ALDH9A1, PIK3C2A, AHI1, SERAC1, RBPJ, COPS7A, HERC1, SMAP1, UQCR11, H1-10, CD81, GMNN, ESD, RAB13, PLPP3, HSPB1, ZFP36, BRD2, PAIP1, ADD1, MDH2, MTDH, DPP7, RTRAF, TMEM109, SERINC1, MRPS7, SWT1, DYNC1LI2, ST3GAL5, BRCC3, PDXK, ECHS1, LEPROTL1, RBIS, TUBB4B, UBA52, CPSF2, THAP5, BORCS7, SIGMAR1, RBM12, TIMM17B, RESF1, RPS18, TNF, AKR1A1, TMEM214, SPTSSA, PRDM2, MYO9B, BIN2, LILRA2, C3orf38, YWHAH, TIMM8B, HBEGF, COX15, ARF6, HDGF, RPL13A, ADNP, LAMTOR4, APEX1, GNAS, IREB2, SDSL, NDUFC1, NDUFB5, BDP1, SYNJ2BP, GIMAP2, RPL26, FBXO25, ME3, RPS20, RPS27A, SSRP1, POU2F2, RPL38, DST, BNIP3L, SLF2, SRRM2, PMVK, SWAP70, PHF14, NCF4, UGT2B7, BAZ2B, ARF3, BOD1L1, U2AF1L4, KPNA1, HLA-E, STX7, CAB39, LAP3, C19orf53, DDX6, IST1, FLNA, SESN3, MRPL57, RTN1, CPQ, IFI6, PPARG, AFF4, ARL4A, ATM, HNRNPR, EIF5A, CCDC50, OGA, EBAG9, ACTN4, ATP6V1A, IER3IP1, GTF2F1, UBC, UFL1, ADAP2, TSLIG1, YIF1B, SELENOW, NOB1, BTG2, DEGS1, ELOVL5, ZC3HAV1, UHMK1, ROCK1, SPP1, CTSB, HMGN2, CBR1, DGCR6L, TANK, SGF29, ACTG1, SNRPE, CTSZ, PPP3CB, YBEY, UBE2J1, ZNF764, DOCK8, ATXN3, CIMAP1B, SOX4, TAPBP, CRTAP, DARS1, GTF3A, UBE2Q1, TFAM, P4HA1, RNF126, CPEB4, NXT1, MRPL36, SREK1IP1, REXO2, RB1, RAB21, NDUFS5, MTHFD2, TMEM160, EID1, BIN1, MPV17, CCL4, SLC25A12, PIGC, NR1H3, PRKAR1A, CCDC88A, CDC16, MIA2, IGFBP5, RASA2, SRSF7, RFC1, RO60, TNFAIP8, RIOK3, GLRX, ZMPSTE24, SOAT1, GATM, CREM, KIAA0232, MT-ND6, NIPSNAP3A, ATP6V1G1, VAMP2, DBI, PHF3, RAB42, XAF1, SAFB2, EPRS1, IMMT, JAML, TBC1D5, ARL14EP, KGD4, IL17RA, ARID4B, FAM76B, CXCL14, PBDC1, FUNDC1, FABP3, RNF130, POLE3, LRPPRC, NRP2, SETX, TOB1, PJA2, TRIM44, MBNL1, RAB1A, ATP6V1B2, TGFB1, EMC2, ZCCHC3, RPF2, GSTP1, CKS2, ITGA4, PTP4A2, KMT2A, TMEM59, VPS13C, HUWE1, MOB1A, MZT2B, SMG9, CREBRF, PDCD4, PIGF, NSMCE2, ING2, EIF3M, C6orf62, ABCA1, SMARCC1, CLEC7A, GAS2L3, ZBTB10, PPP1R15B, CD58, GPR155, ARSD, AP2A2, TSTD1, MPC1, NDUFB4, RPS3A, PINK1, FUCA1, RGS2, ATP6AP1, CAMTA1, PHLDA1, OLFML3, CLDN10, RPL37A, DYNLRB1, CTNNB1, LSM5, S100A9, EXOC3, SNRPD2, FBXO7, COX7A2L, TAOK1, MLH3, SRPK2, FAM107B, HNRNPK, ADA2, HSP90AA1, MPPE1, PDZK1IP1, TK2, UBTF, UQCRQ, RFC2, STAM2, HEATR6, SOCS6, CYTH1, SYK, PLSCR1, CCT5, CPSF7, MXI1, ARPC1B, LARS1, COMT, SYNCRIP, BCL2L1, ZNF124, MPP1, ATG14, CD14, GTF2B, MRPL11, TCP1, SUMF2, THRAP3, LTA4H, ZNF326, YIPF3, HNRNPDL, EIF3I, TLK1, FRA10AC1, RAP1A, SSH1, SUCLG2, SERINC3, RASL11A, EREG, GPBP1, TMEM273, KRT18, CMBL, PEPD, PHAX, PPA2, BABAM1, PSMC2, RPS27, ALG13, LYSMD2, NINJ1, TRAPPC6A, EIF4B, HSPA6, PTGS2, KLF2, PCBP2, VPS26C, COX17, PPP4R3A, SPART, RPS26, RPS7, SMARCAD1, LIMCH1, ALOX5AP, RPL35, BIRC2, SMARCC2, KIAA0319L, VCP, SNRPD1, H1-3, GOLGB1, FCGRT, GADD45GIP1, TACC1, PSMD2, MAF, SINHCAF, LAIR1, CLDN3, OLA1, ARL5B, QPCT, ASXL2, GIGYF2, RARS1, PFKL, SF3B6, SMAP2, SRP14, CLPX, TIMM44, USPL1, SRSF10, KLF6, LYRM1, USF2, ARGLU1, RNASEH1, MRPL52, CALM1, CTDSPL2, SLC12A1, FDX1, RPL36AL, ZDHHC12, CAPRIN1, CNOT6L, NDUFA3, EPSTI1, RNPS1, MAX, AAMDC, TMED2, CTSK, ADPGK, MRPS11, UFC1, ATP6V1F, CCDC59, MRPL16, AOAH, EIF5, SNX18, CD40, ANP32A, ZBTB7A, DRAM2, RBM4B, MT-ND4, DKC1, EIF4EBP1, IWS1, DNAJB4, GPRIN3, MRPS25, LYRM7, PPM1K, BLTP1, IP6K2, TBCB, C9orf72, PIAS1, P2RY13, TMCC1, RNASET2, RUFY1, EVL, CD37, SH3KBP1, SFT2D1, AIMP1, VCL, GPX3, SMIM7, ATOX1, CWC25, GOLGA4, SLC30A1, GNPTAB, JAK1, NDUFAF2, PPP2CA, ATF5, ITPR2, CCDC152, CDK5RAP2, POLR2L, RTN4, PTTG1IP, SETD2, CHD8, ASRGL1, NUDT5, SPRY1, EEF1A1, GGA1, HEXA, CD4, HLA-B, EPCAM, CDC42BPB, HERPUD1, CD69, VEZT, RAD21, RANBP9, C1QBP, SRGAP1, LIMS1, BBS7, MTMR14, UCP2, ZEB2, SNX10, JTB, SKIL, WSB1, GGTA1, MRPS35, RALBP1, NPAT, RNASE1, UGP2, SAFB, EHBP1L1, TENT4B, THRA, RAB11FIP3, LCP1, RPL23, ZNF91, SLC39A4, CHURC1, CD36, DECR2, RABL2B, DOP1B, RBP4, TXN, MRPS18B, RPS2, SET, CD52, CEBPZOS, HEXB, PSMC6, SKIC8, TMF1, ZNF644, PTBP3, PCID2, PABPC1, MIDN, S100A4, FAM133B, C12orf57, NHS, TMA7, MKRN1, LAMTOR2, PTPRC, ARPC5, TRIP4, P4HB, RIN3, BKGD, FBP1, MINDY2, GNL3, CNOT2, GPATCH4, SDF4, ATOSA, XPO1, ISG15, LRP2, MTSS1, MRPL50, WNK1, YBX3, ARHGAP29, USP3, TMEM60, SEC61B, TPP1, TAB2, MANBA, PACC1, RBMS1, ZC3H12A, TM9SF3, PARVB, COMMD10, TIMM9, VAMP8, IFI30, OSCAR, INPP1, STAB1, GAPVD1, RPS11, ABHD2, RARRES1, A2M, SENP6, EIF2S2, UACA, PLEKHM2, RPSA, ACSS2, PPP1R12A, SYNGR2, TYROBP, MPC2, RYK, BPTF, KCTD12, MAP3K5, TBC1D7, SGK1, AP3B1, ANXA1, USP53, RPL30, MACO1, ARL2, RGS16, UMOD, COQ10B, PDE4B, RPS8, SP1, SDCBP, PRR13, CD164, TRAM1, METTL16, OPTN, ANK3, TMEM183A, ZFC3H1, ADAM9, ERBIN, PRPF40A, CISD1, DHX8, PCF11, WASHC4, ZNF146, MARCKS, PPP4C, PRXL2A, TMEM87A, PHIP, ZNF451, TMEM219, EXOSC8, MOSPD2, KCNE1, CLDN1, USP10, TREM2, PCYOX1, EGF, ATP6V0A1, IL4I1, TNFAIP3, SDHC, SMIM24, ANP32B, HPS1, IRAK4, TRIM38, KDELR1, UQCR10, DYNC1H1, VAT1, PCM1, RBM47, MYLIP, NCOA4, SNTB2, SLC20A1, SPRY2, BANF1, EIF3D, TNFSF10, ARPC2, LHFPL2, DNAJC15, RASSF2, RB1CC1, CGAS, NSL1, DPYSL2, PARP4, SNX4, ICE2, TNFRSF14, MGLL, DCAF12, CNPY2, SNX11, RHOBTB1, MRPL3, CALM2, ADIRF, CLEC2B, UBXN1, ATP5F1E, TLR7, USP16, SH3BGRL3, MSANTD4, DAP, RPL24, ACP5, DRAM1, MAP4K4, ZRANB2, FAM168B, RPLP2, TCEA2, RPS29, PRCP, TASL, SP100, MITF, SRI, BCAS2, VIM, TARS1, NTRK2, INO80, FPR3, DBF4, WIPI2, CCT4, PDCD6IP, PLIN2, PDXDC1, TMBIM1, TOM1, SUCNR1, IFITM3, FOXN2, TM9SF4, KIN, POMP, JUNB, SPCS3, RAB14, CFDP1, HSPE1, EPC1, AKIRIN1, LYST, RAB5B, KRCC1, MAD2L2, CASP3, TMEM126A, MKNK1, HECTD1, IFI27L2, SNRNP35, MCUR1, RPS5, ATP5F1C, MT1E, BST2, NIPBL, LMAN2, CD99, CNOT6, MRC1, SDAD1, MGP, BTG1, NRP1, GLS, EIF2S3, UQCRC1, ZNF581, SARAF, LAT2, NDUFB6, UTP18, SLC75A1, AKAP11, LYN, RAB22A, UGCG, ANKRD17, CHD2, MARCO, PLEKHA5, SMARCA2, IRF1, CCL4L2, STAT1, RHOA, DIP2A, AHSA1, RPL35A, ROMO1, RNF149, AK2, TDRKH, COA1, RBMXL1, ADSS2, HEXIM1, ICE1, RPS28, NOSIP, GPNMB, CHLSN, CDV3, PCGF5, SIL1, TOP1, ATP6V0D2, APAF1, MAP3K8, LRG1, GCA, LDLR, GPI, G0S2, GLIPR2, BIRC3, NUCB2, EXOC1, PLD3, POLR1D, DYNLT3, FAU, PFDN2, ST13, HBP1, SP3, BEST1, NIFK, LYRM2, UBE2G1, YIPF4, WDR26, TSC22D2, WASHC2C, RAB31, PSMC1, PLAGL1, CTSA, RSL24D1, ENO1, CDK12, SOCS3, UBE2D3, REV3L, HCK, FAM204A, PLEKHO1, OGFRL1, HMGB2, SERINC2, CISD2, CYBB, ATL3, NAA50, WIPI1, KPNA2, AP1S1, CYFIP1, COMMD8, ATP2B1, ZNF195, EXOSC4, RPS16, MYDGF, SCPEP1, KNG1, GSE1, CHST15, RAB29, PNKD, CDK6, OMA1, PSMB5, C22orf39, LILRB1, MPEG1, BAG3, RALB, SMC4, SOS1, FTH1, SNRPC, DUSP3, TPR, ETS1, MICU2, TMEM205, MT-CO2, TGFBI, PRDM1, SMIM30, TLN1, RPL8, PRPF6, CCT3, MARF1, UBE2B, MCRIP1, TPM4, BAZ1B, PRKX, DOK2, DEFB1, SIAH2, ATXN7L1, SCP2, ZC3H14, CCL3, MPHOSPH6, WASHC2A, MAN2A1, SDF2L1, SAT1, BROX, FEZ2, IMPACT, CANX, MYL6B, TAF9, SLC25A3, PNRC2, HPS5, HLA-DQA2, DSE, XPC, GALNT2, PSIP1, TRMT112, MTREX, NDUFB3, ATXN2, TLR5, IPO7, LARP7, EIF3E, GNAI3, MVP, NUDT4, SLC38A2, NDUFB11, TAF2, SRP9, MAP2K3, PHF11, MAL, SLC11A1, GRK2, HEBP2, ESCO1, PTPRE, GALNT1, NDUFS7, SCAPER, VPS36, MAP4, HLTF, OAS1, GFER, TAOK3, CORO1C, TRIM4, TCEA1, ERGIC2, DCAF7, NDUFB7, DAPP1, NAT8, WIPF1, AREG, NUB1, SNRPG, PSME3IP1, KATNBL1, GSAP, MDM4, MAP1LC3B2, PSENEN, RPL27A, FCGR3A, CCNL1, RBM26, GPR34, UQCC2, TMSB10, FADS1, CELF1, CAPNS1, MSH3, RPL10, CXCR4, LGALS9, RABL2A, EIF4E2, FAHD2A, SNRNP27, PLGRKT, ITM2B, UBN1, NIPSNAP2, PPDPF, SQSTM1, RPLP1, WLS, BLCAP, SBNO1, ZNF800, TRMT10B, BHMT2, GMPS, CHCHD2, RPL39, FUS, EIF2S1, ARF1, CTSD, SELENOP, SETD3, GPN3, RPS15A, DNASE2, SCLT1, TSNAX, COX7C, CD302, ANP32E, MMP24OS, ZFP36L1, HCAR3, AIG1, DSTN, SERP1, PARP14, CRYZ, GIMAP7, RPL12, MAFF, HIKESHI, TMED5, CDH16, PLTP, HMOX1, THAP11, LPAR6, TMEM52B, MSL1, AEBP2, LRMDA, VPS4B
Column: Table_6.xlsx-MC-gene_id

Paper: PMC8085501 (part 8 of 12)
